Gene lists read by software from the paper's tables and supplementary files (Rummagene). Names were converted to human gene symbols, whatever the organism studied; row order is not kept.

Genes (28): PALB2 TP53BP1 FANCC BRCA2 PRSS1 RAD50 CDKN2A ATM FANCA RAD51D FANCD2 CHEK1 MDC1 FANCM FANCE MRE11 ATRX BRIP1 MCPH1 RAD51 PRSS2 ATR RBBP8 USP1 BRCA1 TOPBP1 FANCF FANCG
Column: v1.xml-Table_2-Gene_Name

Paper: PMC2742574
